Gene lists read by software from the paper's tables and supplementary files (Rummagene). Names were converted to human gene symbols, whatever the organism studied; row order is not kept.

Genes (190): ABCB5, ABTB3, ACVR1C, ADAMTS12, ADAMTS15, ADAMTSL1, ADCYAP1, AFAP1L1, ANGPT1, ANKH, ARHGAP44, ARL15, ARL17B, ASIC2, ATP8A1, ATP8B1, B3GALNT2, B4GALNT3, BCHE, BICC1, BLNK, BMPER, CACNA1A, CADM2, CALN1, CARD11, CATSPERB, CD6, CDH18, CHN2, CIITA, CNTN3, CNTN4, CNTN5, CNTNAP2, COL28A1, COL6A6, CSGALNACT1, CTNNA3, DAPK1, DCC, DCDC1, DGKB, DGKI, DIRAS3, DLG2, DLGAP1, DOK6, DPP6, ECEL1, EFNA5, EGF, EIF2B5, ENTPD3, ENTREP2, ESRRG, FAM135B, FAM174B, FARP1, FBXO16, FFAR4, FGF10, FGF13, FGF14, FGFR1, FMN2, FMNL3, FOXP2, FPR3, FRAS1, FRMD5, GABRB3, GALNT13, GALNT18, GCG, GNA12, GNA14, GPR137B, GRM7, HKDC1, HMGCLL1, HS3ST4, HS6ST3, IGF2BP2, IGSF1, IL7, IRX2, ITGA9, ITK, JADE3, KCNH1, KCNMB4, KCNQ3, KCNQ5, KCNT2, KCTD16, KIAA1958, KIF5C, KIRREL3, KITLG, KLF12, KLHL13, LHFPL4, LRP4, LRRTM4, LSAMP, LYPD6B, MACC1, MAPK4, MEIS1, MGAT5, MIPOL1, MLIP, MYH10, MYO1B, MYRIP, NAAA, NALF1, NDST3, NFAM1, NGB, NLGN1, NLGN4X, NLGN4Y, NLRP1, NOL3, NPHS1, NPW, NUP210, NXN, P2RY8, PADI2, PAK3, PDE7B, PDZRN3, PDZRN4, PGCKA1, PLCE1, PLCL1, PLCL2, PLCXD3, PLEKHA6, PRKCE, PSD3, PTCHD4, PTPRN2, RAB37, RELB, RFTN1, RGS6, RICTOR, RNF150, ROBO1, SAMD11, SAMD12, SAMD5, SIGLEC9, SIM1, SLC25A21, SLC2A13, SLC35F3, SLC35F4, SLC38A1, SLC38A4, SLC39A12, SMO, SPC25, SREBF2, ST6GALNAC5, ST8SIA4, STK32A, STK40, STXBP5, STXBP5L, SUGCT, SYNDIG1, TAF1, TDRD9, TENM3, TGFBR1, TIAM1, TMEM163, TMOD1, TTC39A, ULK4, UNC5C, UNC5D, UST, WNK2, ZSCAN31
Column: 12885_2025_15341_MOESM5_ESM.xlsx-AgeAnno_database-Unnamed_3

Genes (188): ABCB5, ACVR1C, ADAMTS12, ADAMTS15, ADAMTSL1, ADCYAP1, AFAP1L1, ANGPT1, ANKH, ARHGAP44, ARL15, ARL17B, ASIC2, ATP8A1, ATP8B1, B3GALNT2, B4GALNT3, BCHE, BICC1, BLNK, BMPER, CACNA1A, CADM2, CALN1, CARD11, CATSPERB, CD6, CDH18, CHN2, CIITA, CNTN3, CNTN4, CNTN5, CNTNAP2, COL28A1, COL6A6, CSGALNACT1, CTNNA3, DAPK1, DCC, DCDC1, DGKB, DGKI, DIRAS3, DLG2, DLGAP1, DOK6, DPP6, ECEL1, EFNA5, EGF, EIF2B5, ENTPD3, ENTREP2, ESRRG, FAM135B, FAM174B, FARP1, FBXO16, FFAR4, FGF10, FGF13, FGF14, FGFR1, FMN2, FMNL3, FOXP2, FPR3, FRAS1, FRMD5, GABRB3, GALNT13, GALNT18, GCG, GNA12, GNA14, GPR137B, GRM7, HKDC1, HMGCLL1, HS3ST4, HS6ST3, IGF2BP2, IGSF1, IL7, IRX2, ITGA9, ITK, JADE3, KCNH1, KCNMB4, KCNQ3, KCNQ5, KCNT2, KCTD16, KIAA1958, KIF5C, KIRREL3, KITLG, KLF12, KLHL13, LHFPL4, LRP4, LRRTM4, LSAMP, LYPD6B, MACC1, MAPK4, MEIS1, MGAT5, MIPOL1, MLIP, MYH10, MYO1B, MYRIP, NAAA, NDST3, NFAM1, NGB, NLGN1, NLGN4X, NLGN4Y, NLRP1, NOL3, NPHS1, NPW, NUP210, NXN, P2RY8, PADI2, PAK3, PDE7B, PDZRN3, PDZRN4, PGCKA1, PLCE1, PLCL1, PLCL2, PLCXD3, PLEKHA6, PRKCE, PSD3, PTCHD4, PTPRN2, RAB37, RELB, RFTN1, RGS6, RICTOR, RNF150, ROBO1, SAMD11, SAMD12, SAMD5, SIGLEC9, SIM1, SLC25A21, SLC2A13, SLC35F3, SLC35F4, SLC38A1, SLC38A4, SLC39A12, SMO, SPC25, SREBF2, ST6GALNAC5, ST8SIA4, STK32A, STK40, STXBP5, STXBP5L, SUGCT, SYNDIG1, TAF1, TDRD9, TENM3, TGFBR1, TIAM1, TMEM163, TMOD1, TTC39A, ULK4, UNC5C, UNC5D, UST, WNK2, ZSCAN31
Column: 12885_2025_15341_MOESM5_ESM.xlsx-Annotation_contribution-Gene

Genes (374): ABRA, ACKR5, ACSM5, ACTG2, ADAM12, ADAMTS16, ADAMTS5, ADAMTSL1, ADGRG4, ADGRL3, ADIPOQ, ADRA1D, AGXT, ALAS2, ALPK2, ANGPT4, ANGPTL7, ANK2, APOL5, AQP7, AQP7B, ARC, ARSF, ATP1A2, ATP1B4, AVPR1A, BANK1, BEND2, BEND4, BLK, BMP10, BMPER, BNC1, BRINP3, BTNL2, C11orf87, C14orf180, C1QTNF3, C5AR1, CA6, CADM2, CADM3, CASQ2, CAV3, CCL21, CCL3, CCL4, CCL4L2, CCN5, CCR7, CD163L1, CD19, CD209, CD22, CD28, CD300E, CD300LG, CD36, CD5L, CD79A, CDH19, CETP, CFD, CFHR1, CHI3L1, CHI3L2, CHL1, CHRM2, CIDEA, CIDEC, CILP, CILP2, CIROP, CLDN19, CLEC17A, CLEC4D, CLMP, CMKLR2, CMTM5, CNN1, CNR2, CNTFR, CNTN6, COL11A1, COL1A1, COL1A2, COL25A1, COL3A1, COL8A1, COL8A2, COLEC12, CPN2, CR1, CR2, CRB2, CRHBP, CRYAB, CSF3, CXCL13, CXCR1, CXCR2, CXCR5, CYP1A1, CYP26A1, CYP26B1, CYP4B1, CYTL1, DAZL, DEFA3, DES, DHH, DLX1, DMRT3, DNAJC5G, DNASE1L3, DSC1, EGR3, EPB42, EPGN, EPHA5, EPYC, EYA4, F13A1, FABP4, FAM163B, FCAMR, FCAR, FCER2, FCMR, FCRL1, FCRL2, FCRL3, FCRL4, FCRLA, FGF16, FGF5, FGFBP2, FHL1, FLNC, FNDC1, FNDC5, FOLR2, FOSB, FRMD7, GAB4, GABRB2, GALNT15, GAS1, GFAP, GLYAT, GP1BA, GPAM, GPD1, GPM6B, GPR21, GREM2, GRID2, GRIN2B, GTSF1L, GZMB, HAND1, HAS1, HAS2, HBA1, HBA2, HBB, HEPACAM, HMCN2, HMOX1, HSPB3, HSPB7, IGF2, IL10, IL13, IL1B, IL2, IL21, IL21R, IL22RA2, IL24, IL6, IP6K3, IQCM, IRF4, IRX6, ITGA8, JPH2, KBTBD13, KCNA1, KCNIP2, KCNJ10, KCNJ12, KCNMB1, KHDRBS2, KIAA1210, KLHL14, KLHL4, KLHL40, KMO, LBP, LDB3, LEP, LGALS12, LGI1, LGI4, LHCGR, LHX9, LILRB5, LIPE, LIPN, LMOD1, LMX1A, LOC124901449, LOX, LPL, LRRC15, LVRN, LYVE1, MAB21L1, MAB21L2, MAL, MAP3K8, MAS1, MBL2, MEDAG, MEGF10, MFAP5, MGARP, MMP13, MMP19, MMP27, MPZ, MRAP, MS4A1, MT3, MYH11, MYOC, MYOCD, NCAM2, NETO1, NFATC1, NIBAN3, NKAIN2, NLGN4X, NLRP3, NPPC, NR4A2, NR4A3, NRN1, NTNG1, NTRK3, OPN4, OR1E1, OR2B11, OR52N1, OR52N5, OR6K3, OR6N1, OSM, OSR1, P2RX5, P4HA3, PADI4, PAX5, PCDH11X, PCDH15, PCOLCE2, PCP4L1, PDE4B, PDZRN4, PENK, PF4, PFKFB1, PGLYRP1, PI16, PITX2, PITX3, PKHD1L1, PLA2G2A, PLA2G2D, PLIN1, PLIN4, PLN, PLP1, PLXNA4, PMP2, PRIMA1, PRL, PROK1, PROK2, PRRT4, PTX3, RANBP3L, RASGEF1C, RBM24, RBPMS2, RELN, RERGL, RIMS4, RIPOR2, RNF222, RSPO2, RUBCNL, S100A12, SAA1, SCARA5, SCN4A, SELE, SELL, SEMA3D, SERPINA9, SFRP1, SGCG, SHISA8, SIGLEC1, SLC10A6, SLC15A5, SLC2A4, SLC30A3, SLC36A2, SLC46A2, SLC47A1, SLC7A10, SLIT3, SLITRK3, SLN, SMIM43, SORBS1, SORCS1, SORCS2, SOST, SOX10, SPATA22, SPIC, SPTA1, ST6GAL2, ST6GALNAC5, STAB2, SUPT4H1, SUSD5, SYCP1, SYNC, SYNM, SYNPO2, SYT10, TAC1, TCL1A, TDO2, THBD, THBS1, THRSP, TIMD4, TIMP4, TMEFF1, TMEM252, TNFRSF13B, TNFRSF13C, TNFRSF8, TNIP3, TNMD, TRARG1, TRDN, TSBP1, UBL4B, VEGFD, VGLL2, VGLL3, VIT, VPREB3, VWF, WT1, XIRP1, ZC3H12D, ZNF536
Column: 12885_2025_15341_MOESM9_ESM.xlsx-Genes-Unnamed_1

Genes (1190): A2ML1, ABCA13, ABCG5, ABCG8, ABHD17C, ABO, ABRA, ACBD7, ACER2, ACHE, ACKR5, ACRV1, ACSM5, ACTG2, ACTL8, ADAM12, ADAMTS16, ADAMTS5, ADAMTSL1, ADAP1, ADGRF1, ADGRG4, ADGRG7, ADGRL3, ADH6, ADIPOQ, ADRA1D, AGMAT, AGR2, AGR3, AGXT, AKAP14, AKAP4, AKR1B10, AKR1C4, ALAS2, ALDH3A1, ALDH3B2, ALKAL1, ALOX12B, ALPI, ALPK2, ALPP, AMN, ANGPT4, ANGPTL7, ANK1, ANK2, ANKRD18B, ANKRD40CL, ANKS4B, ANO7, ANXA10, ANXA13, ANXA8, AOC1, AP1S3, APOBEC1, APOL5, AQP10, AQP5, AQP6, AQP7, AQP7B, ARC, ARHGAP40, ARHGEF16, ARL14, ARL14EPL, ARSF, ASF1B, ASPHD2, ATG9B, ATOH1, ATP10B, ATP1A2, ATP1B4, ATP2C2, ATP7B, AUNIP, AURKA, AVPR1A, AXDND1, B3GNT3, B3GNT6, B4GALNT2, B4GALNT3, BAIAP2L1, BAIAP2L2, BANK1, BCAS1, BCL2L14, BCL2L15, BCO1, BDH1, BECN2, BEND2, BEND4, BEST2, BIK, BIRC5, BIRC7, BLACAT1, BLK, BMP10, BMPER, BNC1, BPIFA2, BPIFB2, BRINP3, BTBD16, BTNL2, BTNL3, BTNL8, C11orf86, C11orf87, C11orf97, C14orf180, C17orf78, C19orf85, C1QTNF12, C1QTNF3, C2CD4A, C3orf85, C4BPB, C5AR1, C5orf52, C6orf132, C7orf78, C8orf74, C9orf152, CA12, CA14, CA6, CA9, CACNG4, CACNG6, CADM2, CADM3, CALB1, CALHM3, CAMK2N1, CAPN5, CAPN8, CAPN9, CAPS, CARD14, CASQ2, CATSPER1, CAV3, CBLC, CBY2, CCDC68, CCK, CCL20, CCL21, CCL24, CCL25, CCL3, CCL4, CCL4L2, CCN5, CCNB2, CCNE1, CCNI2, CCNP, CCR7, CD163L1, CD164L2, CD19, CD209, CD22, CD28, CD300E, CD300LG, CD36, CD5L, CD79A, CDC20, CDC25C, CDCA3, CDCA5, CDCA7, CDCA8, CDH12, CDH16, CDH17, CDH19, CDHR2, CDHR5, CDK1, CDS1, CDT1, CDX1, CEACAM1, CEACAM18, CEACAM5, CEACAM6, CENPA, CENPM, CEP55, CETP, CFAP144, CFAP47, CFAP73, CFD, CFHR1, CHI3L1, CHI3L2, CHL1, CHP2, CHRM2, CHRNA5, CHST5, CIDEA, CIDEC, CILP, CILP2, CIMAP2, CIROP, CIST1, CITED1, CKMT1A, CKMT1B, CLCA1, CLCA4, CLCN1, CLDN18, CLDN19, CLDN23, CLDN4, CLEC17A, CLEC4D, CLIC3, CLMP, CLRN3, CMKLR2, CMTM5, CNN1, CNR2, CNTFR, CNTN6, COL11A1, COL1A1, COL1A2, COL25A1, COL3A1, COL8A1, COL8A2, COL9A1, COLEC12, CORO2A, COX6B2, COX8C, COXFA4L3, CP, CPN2, CR1, CR2, CRB2, CREB3L1, CREB3L3, CREG2, CRHBP, CRIPTO, CRISP3, CRYAB, CRYBG2, CRYM, CSAG3, CSF3, CST4, CST6, CST8, CSTL1, CT83, CTAGE8, CTSE, CTSV, CXCL13, CXCR1, CXCR2, CXCR5, CYP1A1, CYP26A1, CYP26B1, CYP2B6, CYP2C18, CYP2C19, CYP2D6, CYP2S1, CYP2W1, CYP3A5, CYP4B1, CYP4F11, CYP4F12, CYP4F2, CYP4F8, CYSRT1, CYTL1, DAZL, DEFA3, DEGS2, DEPDC1, DEPDC1B, DES, DHDH, DHH, DHRS9, DKK4, DLX1, DLX4, DMBT1, DMBX1, DMRT3, DNAAF6, DNAH2, DNAH3, DNAJC5G, DNASE1L3, DQX1, DSC1, DSG1, DSG3, DUOX2, DUOXA2, E2F8, ECT2, EDN2, EFNA1, EFNA2, EFNA3, EGR3, ELF3, ELF5, EMX1, ENTPD2, ENTPD8, EPB42, EPGN, EPHA2, EPHA5, EPHX3, EPHX4, EPPK1, EPS8L1, EPS8L3, EPYC, ERCC6L, ERN2, ESPN, ETV4, EVPL, EVPLL, EVX1, EYA4, F12, F13A1, FA2H, FABP1, FABP2, FABP4, FABP6, FABP7, FAM163B, FAM177B, FAM3D, FBXW10B, FCAMR, FCAR, FCER2, FCMR, FCRL1, FCRL2, FCRL3, FCRL4, FCRLA, FER1L6, FERMT1, FEZF1, FGF16, FGF5, FGFBP1, FGFBP2, FHL1, FIBCD1, FLNC, FNDC1, FNDC11, FNDC5, FOLR2, FOSB, FOXA1, FOXD1, FOXD2, FOXD4L5, FOXE3, FOXH1, FOXJ1, FOXL1, FOXM1, FOXQ1, FRMD7, FUT2, FUT3, FXYD3, FXYD4, GAB4, GABRB2, GABRP, GALE, GALNT15, GALNT3, GALNT6, GAS1, GATA5, GCNT3, GDPD2, GFAP, GFUS, GHRHR, GINS2, GIP, GJB3, GJB4, GJB5, GJB6, GKN1, GLOD5, GLYAT, GMDS, GNGT1, GOLM1, GP1BA, GPA33, GPAM, GPD1, GPM6B, GPR21, GPR35, GPRC5A, GPRC5D, GPX2, GRB7, GREM2, GRID2, GRIN1, GRIN2B, GSDMB, GTSF1L, GUCA2A, GUCY2C, GUCY2F, GZMB, H1-2, H1-5, H2AC13, H2AC14, H2AC16, H2AC17, H2AC19, H2AC21, H2AC25, H2AC8, H2BC11, H2BC12, H2BC12L, H2BC13, H2BC14, H2BC17, H2BC21, H2BC26, H2BC5, H3C10, H3C12, H3C2, H3C3, H3C6, H4C4, H4C8, HAND1, HAS1, HAS2, HAS3, HAVCR1, HBA1, HBA2, HBB, HEPACAM, HES2, HHLA2, HJURP, HKDC1, HMCN2, HMGA1, HMGA2, HMOX1, HNF4G, HOXA10, HOXA11, HOXA13, HOXB1, HOXB13, HOXB8, HOXB9, HOXC10, HOXC11, HOXC13, HOXD12, HPDL, HPGD, HR, HS3ST1, HS3ST5, HSD11B2, HSPB3, HSPB7, HTR1B, HTR1D, HTR3E, IFNE, IFNL1, IFNL2, IGF2, IGF2BP3, IGFBP1, IGSF9, IHH, IL10, IL13, IL17C, IL1A, IL1B, IL2, IL20RB, IL21, IL21R, IL22RA2, IL24, IL31RA, IL36B, IL36RN, IL37, IL6, INAVA, INSL4, IP6K3, IQANK1, IQCM, IQGAP3, IRF4, IRS4, IRX5, IRX6, ISX, ITGA3, ITGA8, ITGB4, ITGB6, ITLN1, ITLN2, ITPKA, IYD, JPH2, JPT1, JUP, KBTBD13, KCNA1, KCNA7, KCNE3, KCNIP2, KCNJ10, KCNJ12, KCNK1, KCNMB1, KCNN4, KHDRBS2, KIAA1210, KIF18B, KIF4A, KIFC1, KISS1R, KLF5, KLHL14, KLHL4, KLHL40, KLK10, KLK12, KMO, KPNA7, KRT15, KRT16, KRT18, KRT19, KRT20, KRT31, KRT32, KRT7, KRT8, KRTAP5-1, KRTAP5-4, LAD1, LAMB3, LBP, LCN1, LCN15, LCN2, LDB3, LDLRAD1, LEMD1, LEP, LGALS12, LGALS4, LGALS9B, LGALS9C, LGI1, LGI4, LHCGR, LHX1, LHX5, LHX9, LILRB5, LIPE, LIPH, LIPK, LIPM, LIPN, LMOD1, LMX1A, LOC107986768, LOC124901449, LOX, LPCAT4, LPL, LPO, LRRC15, LRRC19, LRRC26, LRRC31, LRRC66, LRRC74B, LRRIQ4, LSR, LTK, LVRN, LY6D, LY6G6C, LYPD8, LYVE1, LYZL4, MAB21L1, MAB21L2, MAB21L3, MACC1, MAL, MAL2, MAP3K8, MAPK15, MAS1, MBL2, MCIDAS, MEDAG, MEGF10, MELTF, MEP1A, MFAP5, MFSD2B, MGARP, MISP, MLN, MLPH, MMEL1, MMP1, MMP13, MMP19, MMP27, MOGAT2, MOGAT3, MPZ, MRAP, MROH6, MS4A1, MS4A15, MS4A8, MSLN, MST1R, MT3, MTTP, MUC1, MUC12, MUC13, MUC17, MUC2, MUC20, MUC3A, MUC4, MUC5AC, MUC5B, MUCL3, MYADML2, MYB, MYBPC1, MYEOV, MYH11, MYH14, MYH16, MYL12BP2, MYO1A, MYO7B, MYOC, MYOCD, MYOM3, NAPRT, NBPF6, NCAM2, NCR2, NEB, NECTIN4, NEK2, NETO1, NEUROG3, NFATC1, NGEF, NHERF4, NHLH2, NIBAN3, NIPAL1, NKAIN2, NKX6-2, NLGN4X, NLRP3, NMU, NOS2, NOTUM, NOX1, NPAS1, NPPC, NPSR1, NQO1, NR1I2, NR4A2, NR4A3, NRN1, NTF4, NTNG1, NTRK3, NTSR1, NUTM1, NXF3, NXPE1, NXPE2, OASL, OBP2B, OCIAD2, ODAM, OIP5, OLFM4, OMP, ONECUT3, OPN4, OPRK1, OR1E1, OR2B11, OR2B6, OR52N1, OR52N5, OR6K3, OR6N1, OSM, OSR1, OTC, OTOG, OTX1, OVOL1, P2RX5, P2RY2, P4HA3, PADI4, PAEP, PAQR8, PARD6B, PAX3, PAX5, PBK, PCDH1, PCDH11X, PCDH15, PCLAF, PCOLCE2, PCP4L1, PDE4B, PDE4C, PDZK1IP1, PDZRN4, PENK, PF4, PFKFB1, PGC, PGLYRP1, PHACTR3, PHGR1, PHLDA2, PI16, PIGR, PIK3C2G, PIP5KL1, PITX1, PITX2, PITX3, PIWIL1, PKHD1L1, PKLR, PKMYT1, PKP1, PKP3, PLA2G10, PLA2G12B, PLA2G2A, PLA2G2D, PLA2G2F, PLA2G3, PLA2G4D, PLA2G4F, PLAC1, PLAC8, PLEK2, PLEKHG6, PLEKHN1, PLIN1, PLIN4, PLK1, PLK5, PLN, PLP1, PLS1, PLXNA4, PMP2, POF1B, POU2AF2, POU2F3, POU5F1, PPL, PPM1N, PPP1R14D, PPP1R1C, PPP2R2C, PRAC2, PRAME, PRAP1, PRB1, PRB2, PRIMA1, PRL, PROC, PROK1, PROK2, PROM2, PRR15, PRRT4, PRSS21, PRSS22, PRSS33, PRSS51, PRSS55, PRXL2B, PSAPL1, PSCA, PSORS1C1, PSORS1C2, PTK6, PTPRH, PTPRR, PTTG1, PTX3, QRFPR, R3HDML, RAB25, RAB27B, RAB6D, RANBP3L, RAPGEFL1, RASAL1, RASGEF1C, RASSF10, RASSF6, RBM24, RBP3, RBPMS2, RDH8, RDM1, REG4, RELN, REN, REP15, RERGL, RETNLB, RHBDL2, RHPN2, RIMS4, RIPOR2, RIPPLY3, RNF128, RNF183, RNF222, RNF223, RNF225, RNF39, RP1L1, RPTN, RSPO2, RTP2, RUBCNL, RXFP4, S100A12, S100A14, S100A5, S100A6, S100G, S100P, SAA1, SACK1A, SACK1B, SACK1C, SACK1E, SACK1H, SAPCD2, SCARA5, SCEL, SCN4A, SCNN1A, SDCBP2, SDR16C5, SEC14L4, SELE, SELL, SEMA3D, SEMA4B, SEMG1, SERINC2, SERPINA9, SERPINB5, SFN, SFRP1, SGCG, SGPP2, SH2D5, SH3RF2, SHH, SHISA8, SHROOM3, SI, SIGLEC1, SIM2, SKA3, SLAMF9, SLC10A2, SLC10A6, SLC13A2, SLC15A5, SLC17A9, SLC18A1, SLC23A3, SLC26A3, SLC26A5, SLC28A2, SLC2A1, SLC2A4, SLC30A3, SLC36A2, SLC39A4, SLC44A4, SLC46A2, SLC47A1, SLC4A11, SLC52A3, SLC67A1, SLC6A14, SLC6A19, SLC6A8, SLC7A10, SLC7A11, SLC7A9, SLC9A2, SLC9A3, SLC9A4, SLCO1B1, SLCO1B3, SLCO4A1, SLIT3, SLITRK3, SLITRK6, SLN, SLPI, SLURP1, SMAGP, SMIM22, SMIM24, SMIM31, SMIM33, SMIM36, SMIM43, SMIM44, SMIM45, SMPD3, SNORC, SNTN, SORBS1, SORCS1, SORCS2, SOST, SOSTDC1, SOX10, SOX14, SOX21, SPACA4, SPATA22, SPC24, SPDEF, SPDYC, SPIC, SPINK13, SPINK14, SPINK4, SPINK5, SPINK7, SPIRE2, SPRR1A, SPRR1B, SPTA1, SPTSSB, SRMS, ST6GAL2, ST6GALNAC1, ST6GALNAC5, STAB2, STATH, STK31, STOML3, STPG4, STRC, STRIP2, STYK1, SULT1B1, SULT1C2, SULT1C3, SULT1E1, SULT2B1, SUN3, SUPT4H1, SUSD5, SYCP1, SYNC, SYNM, SYNPO2, SYNPR, SYT10, SYT8, SYTL5, TAAR1, TAC1, TACR3, TAS2R38, TBX10, TBX6, TCL1A, TCN1, TDO2, TECTB, TEDC2, TERT, TEX101, TEX15, TEX19, TFAP2B, TFF1, TFF2, TFF3, THBD, THBS1, THRSP, TICRR, TIMD4, TIMP4, TINAG, TJP3, TK1, TLCD1, TLX1, TLX2, TM4SF20, TM4SF5, TMC5, TMC7, TMEFF1, TMEM114, TMEM171, TMEM238L, TMEM252, TMEM270, TMEM278, TMEM38A, TMEM45B, TMEM82, TMEM92, TMPRSS11E, TMPRSS11F, TMPRSS15, TMPRSS3, TMPRSS4, TNFRSF13B, TNFRSF13C, TNFRSF8, TNIP3, TNMD, TNNI2, TNNI3, TNNT1, TNS4, TONSL, TOR4A, TOX3, TPX2, TRARG1, TRDN, TRIM10, TRIM15, TRIM29, TRIM31, TRIM40, TRIM54, TRIM7, TRIM72, TRNP1, TROAP, TSBP1, TSPAN1, TSPAN15, TSPAN8, TTC6, TUBAL3, TUBB8B, UBD, UBE2C, UBE2T, UBL4B, UGT1A10, UGT1A6, UGT1A9, UGT2B28, UGT8, UNC93A, UPK1B, UPK3B, USH1C, VCX, VEGFD, VGLL2, VGLL3, VIL1, VILL, VIT, VPREB3, VRTN, VSIG1, VSIG2, VWA3B, VWA5B1, VWF, WFDC10B, WFDC12, WFDC2, WFDC3, WNK4, WNT7A, WNT7B, WT1, XDH, XIRP1, XKR9, YBX2, ZAR1, ZC3H12D, ZG16B, ZIC2, ZIC5, ZNF280A, ZNF488, ZNF536, ZNF695, ZWINT
Column: 12885_2025_15341_MOESM9_ESM.xlsx-Membership-Unnamed_0

Genes (28): ADAMTS4, APOA2, ARHGAP30, B4GALT3, CFAP126, DEDD, F11R, FCER1G, FCGR2A, FCGR2C, FCGR3A, HSPA6, ITLN2, KLHDC9, MPZ, NDUFS2, NECTIN4, NIT1, NR1I3, PCP4L1, PFDN2, PPOX, SDHC, TOMM40L, TSTD1, UFC1, USF1, USP21
Column: 12885_2025_15341_MOESM11_ESM.xlsx-Cluster1_amp-Unnamed_1

Genes (7): ATP6V0D2, CNGB3, CPNE3, PSKH2, RMDN1, SLC7A13, WWP1
Column: 12885_2025_15341_MOESM11_ESM.xlsx-Cluster1_amp-Unnamed_2

Genes (9): ARHGEF18, INSR, MBD3L3, MCOLN1, PEX11G, PNPLA6, SAXO5, ZNF358, ZNF557
Column: 12885_2025_15341_MOESM11_ESM.xlsx-Cluster1_amp-Unnamed_11

Genes (24): ARHGEF39, CA9, CCDC107, CD72, CIMIP2B, CREB3, FAM221B, GBA2, HINT2, HRCT1, MSMP, NPR2, OR13J1, OR2S2, RECK, RGP1, RUSC2, SIT1, SPAG8, TESK1, TLN1, TMEM8B, TPM2, UNC13B
Column: 12885_2025_15341_MOESM11_ESM.xlsx-Cluster1_amp-Unnamed_15

Paper: PMC12821805 (part 1 of 2)
